Paper: PMC4175017
Source: Rummagene, which extracts columns of genes from supplementary tables. Genes are given as human symbols even where the study used another organism, and not in the table's order.

Column: v1.xml-Table_3-A
Genes (11): ANXA3, ANXA6, GPC6, H2AC25, HSPB6, ITPR3, KRT7, LAMC2, LRP1, PYGB, RAB11A

Column: v1.xml-Table_3-Unnamed_1
Genes (18): ACAD9, ANXA3, ANXA6, GPC6, HSPB6, ITPR3, KRT19, KRT7, LAMC2, LRP1, MACROH2A2, PAPSS2, PYGB, RAB11A, RBBP8NL, SERPINB4, SERPINH1, TSC22D2

Column: v1.xml-Table_4-A; v1.xml-Table_5-Protein; v1.xml-Table_5-Gene
Genes (8): APOC2, C9, CPN1, DRG1, FGA, FGG, ITIH2, SERPINF2
